Paper: PMC10068869
Gene lists read by software from the paper's tables and supplementary files (Rummagene). Names were converted to human gene symbols, whatever the organism studied; row order is not kept.

Column: fimmu-14-1117995.nxml--Urine_complements
Caption: difference analysis of urinary complement proteins between IgAN, MN, and HC is shown in **Table 2**  Comparisons of urinary complement proteins between IgAN patients and HC or MN patients, respectivelyCPN1CPN2CLUVTNCFHR1CFHR2CFHR3C3AR1SERPINF1SERPINC1SERPINA1SERPINA3SERPINA5SERPING1SERPINB3SERPINA4SERPINF2SERPINA6SERPINA7SERPIND1SERPINB6SERPINB5
Genes (22): C1S C3 MASP2 CFH C2 CFB C4A C1R C8A CFD C9 C5 CD93 CD55 C7 C8B C8G C6 C4B COLEC12 CFI CD59

Column: fimmu-14-1117995.nxml--Urine_complements_1
Genes (22): CFHR3 SERPING1 VTN CFHR2 SERPINF2 CPN1 C3AR1 CLU SERPINA1 SERPINB6 SERPINA6 SERPINA7 SERPINA3 SERPINC1 SERPINF1 CPN2 SERPINA5 SERPINB5 CFHR1 SERPINB3 SERPIND1 SERPINA4
